Source: Rummagene, which extracts columns of genes from supplementary tables. Genes are given as human symbols even where the study used another organism, and not in the table's order.

Genes (19): BSG, CERCAM, COLGALT1, DERL2, DNAJB11, FOXRED2, HSP90B1, HSPA5, HYOU1, NUP210, OS9, PLOD2, PPIB, SEL1L, SERPINH1, SYVN1, UBE2J1, UGGT2, VCP
Column: 4668.nxml--Unnamed_0
Caption: cells acutely infected with a lentivirus expressing shRNA targeting SEL1L or a control lentivirus (**Table 1**)  LC-MS/MS analysis of S-OS-9.2 affinity-purified complexes from digitonin-solubilized cell lysatesSymbolaOS9HSPA5HSP90B1SEL1LVCPSYVN1DERL2UBE2J1SERPINH1HYOU1UGCGL2FOXRED2DNAJB11PPIBPLOD2NUP210EMMPRINGLT25D1CERCAM

Genes (21): BSG, CERCAM, COLGALT1, DERL2, DNAJB11, FOXRED2, HSP90B1, HSPA5, HYOU1, NUP210, OS9, P4HB, PDIA6, PLOD2, PPIB, SEL1L, SERPINH1, SYVN1, UBE2J1, UGGT2, VCP
Column: supp_E12-06-0428v1_CombinedSupMats.pdf-0-Unnamed_0
Caption: Supplemental Materials

Paper: PMC3521676
